Paper: PMC10891136
Gene lists read by software from the paper's tables and supplementary files (Rummagene). Names were converted to human gene symbols, whatever the organism studied; row order is not kept.

Column: 41467_2024_46052_MOESM8_ESM.xlsx-4-Supplementary_Data_4_List_of_identified_one-to-one_gametologs_between_the_neo-_Z_and_W_chromosomes_of_crested_ibis
Genes (151): ACTG2 ADAMTS6 AGGF1 ANKRA2 ANKRD39 APBA1 APC ARHGAP25 ARID3C ARID5A ARK2C ARRDC3 ATOSB BMP10 CARNMT1 CCL28 CD72 CDC42SE2 CDS2 CELF4 CHD1 CKMT2 CKS2 CNNM4 CTIF DCAF12 DCP2 DCTN3 DGUOK DIRAS2 DNAJB5 DUSP11 DYM ELOVL7 ERBIN ESM1 FAM169A FCHO2 FEM1C FER FGF10 FOXD1 FST GHR GKN2 GOLPH3 GPBP1 HCN1 HDHD2 HMGCR HMGCS1 HNRNPK HOMER1 HOOK3 IL6ST ISL1 ITGA1 JMY KANSL3 KCNN2 KGD4 KIF2A KLF9 LHFPL2 LIPG LMAN2L LRRTM4 MAP1B MAP3K1 MAST4 MED18 MEF2C MIER3 MOB1A MTMR12 NCBP1 NFIL3 NNT NPR2 NREP PAIP1 PARP8 PCGF3 PCNA PCYOX1 PDE4D PDZD2 PGGT1B PHF24 PIAS2 PIK3C3 PIK3R1 PLK2 PROM2 PSIP1 PTCH1 PTGER4 RAB3C RAI14 RASA1 RFX3 RGMB RIT2 RNF38 RPL17 RPL37 SCAMP1 SETBP1 SIGLEC15 SIGMAR1 SLC1A3 SLC23A2 SLC25A51 SLC4A5 SMAD7 SMARCA2 SMIM15 SNRNP200 SNX18 SNX2 SPIN1 SSBP2 ST8SIA5 STARD7 STOML2 SV2C SYT4 TBCA TIA1 TLN1 TMED4 TMED7 TMEM127 TMEM171 TMEM230 TMEM8B TNPO1 TPM2 TSPAN15 UBAP1 UBAP2 UBE2R2 UHRF2 VCP ZBTB5 ZBTB7C ZFAND5 ZFR ZNF367 ZNF462 ZSWIM6

Column: 41467_2024_46052_MOESM9_ESM.xlsx-5-Unnamed_2
Genes (112): ADD2 ADGRA2 ADRA1A ADRB3 ANK1 ANKRD39 ANTXR1 AP3M2 ARID5A ASH2L ATP6V1B2 BAG4 BIN3 BMP10 BNIP3L BOLA3 BRF2 CAMK2B CAPG CASP14 CDCA2 CHMP7 CKAP2L DBNL DDHD2 DMTN DOCK5 DOK2 DPYSL2 DUSP26 EBF2 EGR3 EIF4EBP1 ELMOD3 ENTPD4 ERLIN2 FAHD2A FER1L5 FGFR1 GFPT1 GFRA2 GINS4 GKN2 GMCL1 GNLY GPAT2 GPAT4 H2AZ2 IDO2 IKBKB IL1B KANSL3 KAT6A KCNIP3 KCNU1 KCTD9 LETM2 LMAN2L LRRTM4 LSM1 LZTS1 MAK16 MTHFD2 MXD1 NKX6-3 NODAL NPM2 NSD3 NT5DC4 NUDCD3 OGDH PBDC1 PCNA PCYOX1 PEBP4 PLAT PLEKHA2 PLPBP POLB POLD2 PPP2R2A PRNP PROM2 R3HCC1 RAB11FIP1 RASSF2 RETSAT RHOBTB2 RNF122 SFRP1 SLC18A1 SLC20A1 SLC23A2 SLC25A37 SLC4A5 SNRNP27 STAMBP TACC1 TCF7L1 TCIM TET3 TGFA TGOLN2 TM2D2 TMEM127 TNFRSF10B TTI2 UNC5D XPO7 YKT6 ZMAT4 ZNF703

Column: 41467_2024_46052_MOESM10_ESM.xlsx-6-Unnamed_1
Genes (198): ABHD17B ACAA2 ADAMTS6 AGGF1 ALDH1A1 ANKRA2 AP3B1 APC APH1B AQP3 AQP7 ARK2C ARL15 ARRDC3 ATP5F1A AUH B3GALT1 BHMT BRD10 BRIX1 BTF3 CA9 CARNMT1 CDC37L1 CDK7 CELF4 CERT1 CHD1 CKMT2 CLEC12B CMYA5 CREB3L3 CTIF CWC27 DAB2 DCAF12 DCP2 DIRAS2 DNAJA1 DNAJC21 DYM EEF2 EGFLAM ELOVL7 EPG5 ERBIN ERV3-1 ESM1 FAM169A FCHO2 FER FGF10 FOXD1 FST FYB1 GBA2 GCNT4 GDNF GFM2 GHR GNAQ GOLPH3 GPBP1 GZMA HAUS1 HCN1 HDHD2 HINT1 HMGCR HMGCS1 HNRNPK HOMER1 HOOK3 IL6ST IL7R ISCA1 ISL1 ITGA1 ITGA2 JMY KCMF1 KCNN2 KIF24 KIF2A KLF9 LHFPL2 LIFR LIPG LOXHD1 MAP1B MAP3K1 MARS2 MAST4 MEF2C MEGF10 MIER3 MOCS2 MRPL17 MRPS27 MTMR12 MYORG NFIL3 NIPBL NLN NNT NOL6 NPR2 NREP NRG1 NSA2 NTRK2 NUP155 OTP PAIP1 PALM2AKAP2 PCGF3 PCSK1 PCSK5 PDE4D PDZD2 PELO PIAS2 PIK3C3 PIK3R1 PLCXD3 PLK2 POLK PRKAA1 PSIP1 PSTPIP2 PTCH1 PTGER4 PTPRK RAB3C RAD1 RAI14 RASA1 RFX3 RGMB RGS7BP RICTOR RIT2 RNF38 ROR2 RORB RPL17 RPL37 RUSC2 SCAMP1 SETBP1 SGTB SIGLEC15 SKOR2 SLC14A2 SLC1A3 SLC25A51 SMAD2 SMAD7 SMARCA2 SNCAIP SNX18 SNX2 SREK1 SSBP2 ST8SIA5 SUB1 SV2C SYT4 TBCA TENT2 TESK1 THBS4 TLE4 TLN1 TMEM161B TMEM174 TNPO1 TPM2 TPPP2 TRAPPC13 TRPM3 TUT7 UBAP1 UBAP2 UBE2R2 UBQLN1 UHRF2 UTP15 WDR70 ZBTB35 ZBTB5 ZBTB7C ZFAND5 ZFR ZNF366 ZNF367 ZNF608 ZSWIM6

Column: 41467_2024_46052_MOESM14_ESM.xlsx-Fig3e-Gene
Genes (25): ADRA1A ANKRD39 ARID5A BMP10 BNIP3L BOLA3 DPYSL2 EBF2 GKN2 KANSL3 LMAN2L LRRTM4 MTHFD2 PCNA PCYOX1 PPP2R2A PRNP PROM2 RASSF2 SLC23A2 SLC4A5 STAMBP TET3 TGFA TMEM127

Column: 41467_2024_46052_MOESM14_ESM.xlsx-SupplementaryFigure12a-Gene
Genes (83): ADD2 ADGRA2 ANK1 ANTXR1 AP3M2 ASH2L ATP6V1B2 BAG4 BIN3 BRF2 CAMK2B CAPG CASP3 CDCA2 CHMP7 CKAP2L COX5B DBNL DDHD2 DMTN DOCK5 DOK2 DUSP26 EGR3 EIF4EBP1 ELMOD3 ENTPD4 ERLIN2 FGF17 FGFR1 GFPT1 GFRA2 GINS4 GLIS2 GMCL1 GPAT2 GPAT4 H2AZ2 IDO2 IKBKB IL1B KAT6A KCNIP3 KCTD9 LETM2 LSM1 LZTS1 MAK16 MXD1 NCAPH NODAL NSD3 NT5C2 NUDCD3 OGDH PBDC1 PEBP4 PLAT PLEKHA2 PLPBP POLB POLD2 PPP3CC PURB R3HCC1 RAB11FIP1 RETSAT RHOBTB2 RNF122 SFRP1 SLC20A1 SLC25A37 SNRNP27 TACC1 TGOLN2 TM2D2 TNFRSF10B TTI2 UNC5D XPO7 ZMAT4 ZMIZ2 ZNF703

Column: 41467_2024_46052_MOESM14_ESM.xlsx-SupplementaryFigure12b-Unnamed_0
Genes (84): ADD2 ADGRA2 ADRB3 ANK1 ANTXR1 AP3M2 ASH2L ATP6V1B2 BAG4 BIN3 BRF2 CAMK2B CAPG CASP14 CDCA2 CHMP7 CKAP2L DBNL DDHD2 DMTN DOCK5 DOK2 DUSP26 EGR3 EIF4EBP1 ELMOD3 ENTPD4 ERLIN2 FAHD2A FGFR1 GFPT1 GFRA2 GINS4 GMCL1 GNLY GPAT2 GPAT4 H2AZ2 IDO2 IKBKB IL1B KAT6A KCNIP3 KCTD9 LETM2 LSM1 LZTS1 MAK16 MXD1 NCAPH NODAL NPM2 NSD3 NT5DC4 NUDCD3 OGDH PBDC1 PEBP4 PLAT PLEKHA2 PLPBP POLB POLD2 R3HCC1 RAB11FIP1 RETSAT RHOBTB2 RNF122 SFRP1 SLC20A1 SLC25A37 SNRNP27 TACC1 TCF7L1 TCIM TGOLN2 TM2D2 TNFRSF10B TTI2 UNC5D XPO7 YKT6 ZMAT4 ZNF703
